Source: Rummagene, which extracts columns of genes from supplementary tables. Genes are given as human symbols even where the study used another organism, and not in the table's order.

Genes (10): XRN1, EIF2AK2, CDC37, BABAM2, SUPT5H, BECN1, DNAJA3, ELP1, NEDD4, ZSCAN1
Column: mmr-16-06-9423.nxml--Ensembl_gene_ID
Caption: functions. Therefore, the top 1% hub genes in the sub PPI network were identified (**Table IV**)  The hub differentially methylated genes among protein-protein interaction networkNEDD4CDC37EIF2AK2XRN1SUPT5HBECN1BREIKBKAPZSCAN1DNAJA3

Genes (8): BECN1, DNAJA3, CDC37, NEDD4, XRN1, EIF2AK2, BABAM2, ZSCAN1
Column: mmr-16-06-9423.nxml--Gene_symbol

Paper: PMC5779998
